Source: Rummagene, which extracts columns of genes from supplementary tables. Genes are given as human symbols even where the study used another organism, and not in the table's order.

Genes (7): TAT, GCA, GLYAT, ITGA2B, TSHZ1, GAA, DOCK11
Column: mmc1.docx-5-Primer_Name_1; mmc1.docx-11-codon
Caption: Supplementary data 1

Paper: PMC8913310
